Paper: PMC8050210 (part 2 of 2)
Source: Rummagene, which extracts columns of genes from supplementary tables. Genes are given as human symbols even where the study used another organism, and not in the table's order.

Column: mmc4.xlsx-peaks_lifted_homologs_dist0_sam-symbol_hg19_original
Caption: and a murine tissue repair Treg signature was computed (14,594 peaks, Figure 4A and **Table S3**)  Table S3. Peakset for murine and human tissue Treg cells and shared peaksetThis is an extension of Figure 4. Murine tisTregST2 peakset (14,594 peaks; Figure 4A), human tissue Treg peakset (12,236 peaks, Figure 4B) and species-conserved shared peakset (643 peaks, Figure 4C)
Genes (461): ABHD12, ABI3, ABL1, ABTB3, ACTN1, ACVR1B, ACVR1C, AFF3, AGBL4, AGPAT4, AHNAK, AHRR, AKAP13, ALPK2, ANKRD28, ANKRD55, ANXA2, ARAP3, ARB2A, ARHGAP26, ARHGEF1, ARHGEF17, ARHGEF3, ARHGEF40, ARID3A, ARID5B, ARMC2, ARMCX2, ASAP1, ASPH, ATF3, ATG5, ATG7, ATP10A, ATP2B4, ATP2C1, ATP6V0A4, ATXN1, BABAM2, BACH2, BATF, BATF3, BBX, BCL2, BCL2L14, BCL7A, BFSP2, BICDL1, BMF, BOLL, BTLA, C10orf67, C12orf75, C1orf216, C3orf52, CA2, CADM1, CADM4, CALHM6, CAMK1, CAPN2, CARD19, CASK, CCDC12, CCR2, CCR5, CCR6, CCR7, CCR8, CD200, CD247, CD248, CD276, CD40LG, CD70, CD9, CDC42BPA, CDC42BPB, CDHR3, CDK6, CERS2, CERS6, CFAP73, CFLAR, CHCHD6, CHD2, CHLSN, CHRM3, CIROZ, CKAP2L, CKAP4, CLCN3, CLEC16A, CMIP, CNNM2, CNST, CORO1C, CRACDL, CREM, CRY1, CSRNP1, CTIF, CUBN, CXCR5, CYTIP, DAGLA, DCHS1, DDX3X, DENND1B, DENND2D, DGKD, DIP2B, DLG5, DNAI3, DNAJC6, DNMT3A, DOCK10, DOCK2, DOCK8, DPP4, DTHD1, DTX1, DUSP4, EBF1, EDARADD, EEIG2, EIF2AK3, EIF4E3, EIPR1, ENPP4, ENTPD1, EOMES, EPAS1, EPHB1, ETS1, EVL, EXPH5, EXT1, EZH1, FAM124B, FAM78B, FARS2, FBXO32, FBXW11, FCMR, FGF17, FHAD1, FKBP5, FLNC, FLVCR2, FNBP1L, FOXO1, FOXP1, FRMD4B, FYCO1, FYN, GABRR2, GALNT3, GATA3, GCNT1, GCOM1, GFI1, GJB2, GLB1, GNA13, GNA15, GNG2, GPC5, GPR55, GPRC5B, GRAMD2B, GRM4, HDAC1, HDAC4, HECTD1, HECW2, HEMGN, HIP1, HIPK1, HLF, HTATIP2, HVCN1, ICOS, IFT80, IGF1R, IKZF1, IKZF2, IKZF3, IL1R2, IL23R, IL6ST, IL7, INPP4B, INPP5A, ITGA2, ITGA4, ITGA5, ITGA6, ITGAE, ITPR1, JADE2, JAK1, KALRN, KANK3, KCNH8, KIF13B, KLF12, KLF3, KLF7, KLF8, KLHL25, LAMA2, LAT2, LCK, LCP2, LDLRAP1, LEF1, LGALS3, LGALS3BP, LIPA, LIPC, LONP2, LRIG1, LRP5, LRRC8C, LY75, MAD1L1, MAN1C1, MAP3K5, MAP3K8, MAST4, MBNL1, MBOAT2, MCTP2, METRNL, MGAT4A, MKNK1, MLF1, MLLT3, MMP11, MSI2, MTAP, MTHFD1, MTSS1, MYCN, MYO1D, MYO1E, MYOT, NCK2, NCOA2, NCOR2, NF2, NFIX, NFKB1, NIBAN1, NIBAN2, NIN, NINJ2, NOD2, NOL10, NR6A1, NRG2, NRIP1, OLIG3, PARP8, PAX7, PCGF5, PCTP, PDE1B, PDE4A, PDE4D, PDE5A, PDGFRA, PECR, PELI2, PGAM2, PGS1, PI16, PICALM, PIGC, PIGU, PIK3CD, PIK3R1, PIK3R5, PIP4K2A, PITPNM2, PLAC8, PLCD1, PLCD3, PLD1, PLEC, PLEKHA1, PLEKHG3, PMEL, POLK, POLQ, PPIL4, PRAG1, PREX1, PRKCA, PRKCB, PRKCH, PRKCQ, PSTPIP2, PTGER3, PTK2, PTK2B, PTPN5, PTPRK, PURB, PXDC1, PXN, QTMAN, RAB10, RAB11FIP1, RAB27A, RAD50, RAD51B, RAI1, RALGDS, RALGPS2, RAPGEF6, RAPH1, RASAL1, RASSF3, RAVER2, RBM20, RBM33, RBMS1, RCSD1, RERE, RFX2, RFX4, RGS10, RGS9, RMP64, RNF220, RORA, RORC, RPTOR, RRAS2, RREB1, RTKN2, RUNDC3A, RUNX1, RUNX2, RUNX3, RXRA, RYR1, S100A10, SAE1, SAMHD1, SAMSN1, SATB1, SCML4, SELL, SEMA4A, SERINC5, SERPINE1, SESN1, SETBP1, SFMBT1, SFRP2, SGMS1, SGSM1, SH2D4A, SH3BGRL2, SHTN1, SIGLEC15, SIK3, SIX4, SLAIN1, SLC12A6, SLC16A10, SLC30A4, SLC30A7, SLC35F3, SLC44A3, SLC4A10, SLC7A5, SLCO2B1, SMAD3, SMG6, SNAP47, SPEF2, SPTBN1, SPTY2D1, SRC, SRGAP1, SRGAP3, SRXN1, SSH2, ST6GALNAC3, ST8SIA6, STAT4, STIM1, STRADA, STXBP4, SUPT3H, SUSD4, SYDE2, SYNJ2, TAOK1, TBC1D10A, TBC1D4, TCF7, TCF7L2, TCHH, TEC, TFDP2, TG, TGFBR2, THEMIS, TIAM1, TIPARP, TJP2, TLE4, TMEM131L, TNFRSF8, TNFRSF9, TNFSF10, TNFSF4, TNFSF8, TNIP2, TNKS, TOM1L2, TOX, TOX2, TPCN1, TPPP, TRAF3IP3, TRAT1, TREML2, TRIM36, TRIM9, TSPAN33, UBAC2, UBAP1, UBASH3B, UBE2D2, UBE2E2, UBE2Z, UGCG, UTRN, VMP1, VPS13B, WASF2, WBP1L, XYLT1, ZBTB16, ZBTB20, ZBTB7C, ZEB2, ZIC5, ZMIZ1, ZMIZ2, ZNF483, ZNF704, ZNF740, ZNF827, ZSWIM4

Column: mmc4.xlsx-peaks_lifted_homologs_dist0_sam-symbol_hg19_lifted_over_peak
Genes (462): ABHD12, ABI3, ABL1, ABTB3, ACTN1, ACVR1B, ACVR1C, AFF3, AGBL4, AGPAT4, AHNAK, AHRR, AKAP13, ALPK2, ANKRD28, ANKRD55, ANXA2, ARAP3, ARB2A, ARHGAP26, ARHGEF1, ARHGEF17, ARHGEF3, ARHGEF40, ARID3A, ARID5B, ARMC2, ARMCX2, ASAP1, ASPH, ATF3, ATG5, ATG7, ATP10A, ATP2B4, ATP2C1, ATP6V0A4, ATXN1, BABAM2, BACH2, BATF, BATF3, BBX, BCL2, BCL2L14, BCL7A, BFSP2, BICDL1, BMF, BOLL, BTLA, C10orf67, C12orf75, C1orf216, C3orf52, CA2, CADM1, CADM4, CALHM6, CAMK1, CAPN2, CARD19, CASK, CCDC12, CCR2, CCR5, CCR6, CCR7, CCR8, CD200, CD247, CD248, CD276, CD40LG, CD70, CD9, CDC42BPA, CDC42BPB, CDHR3, CDK6, CERS2, CERS6, CFAP73, CFLAR, CHCHD6, CHD2, CHLSN, CHRM3, CIROZ, CKAP2L, CKAP4, CLCN3, CLEC16A, CMIP, CNNM2, CNST, CORO1C, CRACDL, CREM, CRY1, CSRNP1, CTIF, CUBN, CXCR5, CYTIP, DAGLA, DCHS1, DDX3X, DENND1B, DENND2D, DGKD, DIP2B, DLG5, DLGAP5, DNAI3, DNAJC6, DNMT3A, DOCK10, DOCK2, DOCK8, DPP4, DTHD1, DTX1, DUSP4, EBF1, EDARADD, EEIG2, EIF2AK3, EIF4E3, EIPR1, ENPP4, ENTPD1, EOMES, EPAS1, EPHB1, ETS1, EVL, EXPH5, EXT1, EZH1, FAM124B, FAM78B, FARS2, FBXO32, FBXW11, FCMR, FGF17, FHAD1, FKBP5, FLNC, FLVCR2, FNBP1L, FOXO1, FOXP1, FRMD4B, FYCO1, FYN, GABRR2, GALNT3, GATA3, GCNT1, GCOM1, GFI1, GJB2, GLB1, GNA13, GNA15, GNG2, GPC5, GPR55, GPRC5B, GRAMD2B, GRM4, HDAC1, HDAC4, HECTD1, HECW2, HEMGN, HIP1, HIPK1, HLF, HTATIP2, HVCN1, ICOS, IFT80, IGF1R, IKZF1, IKZF2, IKZF3, IL1R2, IL23R, IL6ST, IL7, INPP4B, INPP5A, ITGA2, ITGA4, ITGA5, ITGA6, ITGAE, ITGB7, ITPR1, JADE2, JAK1, KALRN, KANK3, KCNH8, KIF13B, KLF12, KLF3, KLF7, KLF8, KLHL25, LAMA2, LAT2, LCK, LCP2, LDLRAP1, LEF1, LGALS3BP, LIPA, LIPC, LMNA, LONP2, LRIG1, LRP5, LRRC8C, LY75, MAD1L1, MAN1C1, MAP3K5, MAP3K8, MAST4, MBNL1, MBOAT2, MCTP2, METRNL, MGAT4A, MKNK1, MLF1, MLLT3, MMP11, MSI2, MTAP, MTHFD1, MTSS1, MYCN, MYO1D, MYO1E, MYOT, NCK2, NCOA2, NCOR2, NF2, NFIX, NFKB1, NIBAN1, NIBAN2, NIN, NINJ2, NOD2, NOL10, NR6A1, NRG2, NRIP1, OLIG3, PARP8, PAX7, PCGF5, PCTP, PDE1B, PDE4A, PDE4D, PDE5A, PDGFRA, PECR, PELI2, PGAM2, PGS1, PI16, PICALM, PIGC, PIGU, PIK3CD, PIK3R1, PIK3R5, PIP4K2A, PITPNM2, PLAC8, PLCD1, PLCD3, PLD1, PLEC, PLEKHA1, PLEKHG3, PMEL, POLK, POLQ, PPIL4, PRAG1, PREX1, PRKCA, PRKCB, PRKCH, PRKCQ, PSTPIP2, PTGER3, PTK2, PTK2B, PTPN5, PTPRK, PURB, PXDC1, PXN, QTMAN, RAB10, RAB11FIP1, RAB27A, RAD50, RAD51B, RAI1, RALGDS, RALGPS2, RAPGEF6, RAPH1, RASAL1, RASSF3, RAVER2, RBM20, RBM33, RBMS1, RCSD1, RERE, RFX2, RFX4, RGS10, RGS9, RMP64, RNF220, RORA, RORC, RPTOR, RRAS2, RREB1, RTKN2, RUNDC3A, RUNX1, RUNX2, RUNX3, RXRA, RYR1, S100A10, SAE1, SAMHD1, SAMSN1, SATB1, SCML4, SELL, SEMA4A, SERINC5, SERPINE1, SESN1, SETBP1, SFMBT1, SFRP2, SGMS1, SGSM1, SH2D4A, SH3BGRL2, SHTN1, SIGLEC15, SIK3, SIX4, SLAIN1, SLC12A6, SLC16A10, SLC30A4, SLC30A7, SLC35F3, SLC44A3, SLC4A10, SLC7A5, SLCO2B1, SMAD3, SMG6, SNAP47, SPEF2, SPTBN1, SPTY2D1, SRC, SRGAP1, SRGAP3, SRXN1, SSH2, ST6GALNAC3, ST8SIA6, STAT4, STIM1, STRADA, STXBP4, SUPT3H, SUSD4, SYDE2, SYNJ2, TAOK1, TBC1D10A, TBC1D4, TCF7, TCF7L2, TCHH, TEC, TFDP2, TG, TGFBR2, THEMIS, TIAM1, TIPARP, TJP2, TLE4, TMEM131L, TNFRSF8, TNFRSF9, TNFSF10, TNFSF4, TNFSF8, TNIP2, TNKS, TOM1L2, TOX, TOX2, TPCN1, TPPP, TRAF3IP3, TRAT1, TREML2, TRIM36, TRIM9, TSPAN33, UBAC2, UBAP1, UBASH3B, UBE2D2, UBE2E2, UBE2Z, UGCG, UTRN, VMP1, VPS13B, WASF2, WBP1L, XYLT1, ZBTB16, ZBTB20, ZBTB7C, ZEB2, ZIC5, ZMIZ1, ZMIZ2, ZNF483, ZNF704, ZNF827, ZSWIM4

Column: mmc3.xlsx-Figure_3H_Clustermap-Gene_Symbol
Caption: cells. Sort layout and post-sort QC in Figure S3, Rpkm table and statistics in **Table S2**  Table S2. RPKM table and Deseq2 for human tissue Treg cellsThis is an extension of Figures 3 and 7. RPKM values for five replicates of blood naive Treg cells, blood memory Treg cells, blood CCR8 Treg cells, fat Treg cells and skin Treg cells along with Ensembl ID and gene symbol (Figures 3F–3I and Figure 7B); Deseq2 results for fat Treg versus blood naive Treg, skin Treg versus blood naive Treg, fat Treg versus blood memory Treg, skin Treg versus blood memory Treg and skin Treg versus fat Treg as well as blood CCR8+ Treg versus blood naive Treg (Figures 3G and 3I); Input data for PCA (Figure 3F); Common RNA tissue Treg signature with 2779 genes used in clustermap (Figure 3H)
Genes (2181): AAK1, AASDHPPT, ABCA3, ABCA7, ABCC10, ABCC12, ABCC9, ABCD2, ABHD6, ABI2, ABRACL, ABTB1, ACAD8, ACKR1, ACR, ACSF3, ACSL3, ACSM5, ACSS1, ACTA2, ACTG2, ACTN1, ACTN2, ACTR3C, ACVR1B, ACVR2B, ADAM15, ADAM19, ADAM28, ADAMTSL2, ADAMTSL3, ADAT1, ADCY10, ADCY2, ADCY4, ADCY7, ADCY9, ADD2, ADGRB3, ADGRE2, ADGRE5, ADGRG1, ADGRG2, ADGRL3, ADRA2A, ADRB2, ADSS1, ADTRP, AFAP1L2, AFDN, AFF2, AGAP2, AGAP3, AGER, AGFG2, AGMAT, AGPAT2, AGRN, AHI1, AHR, AJUBA, AK4, AKAP6, AKIRIN2, AKTIP, ALDH3B1, ALDH7A1, ALPK1, ALPK2, AMBRA1, AMIGO1, AMMECR1, AMZ1, ANGPT2, ANGPT4, ANKH, ANKMY1, ANKRD33B, ANKRD39, ANKRD44, ANKRD49, ANKRD55, ANKS6, ANKZF1, ANO2, ANO3, ANXA1, ANXA2, ANXA2R, ANXA8, AOAH, AP5M1, APBB1, APBB1IP, APEH, APLP1, APLP2, APOL2, AQP1, AQP3, ARAP2, ARAP3, ARC, ARFGEF3, ARFRP1, ARGLU1, ARHGAP10, ARHGAP11A, ARHGAP11B, ARHGAP15, ARHGAP18, ARHGAP21, ARHGAP22, ARHGAP23, ARHGAP27, ARHGAP4, ARHGAP45, ARHGEF12, ARHGEF18, ARHGEF28, ARHGEF3, ARHGEF37, ARHGEF4, ARHGEF40, ARID3B, ARL13B, ARL14EP, ARL17A, ARL2, ARL4A, ARL4AP5, ARL4C, ARL4D, ARMC9, ARMH4, ARRB2, ARRDC1, ARRDC3, ARSD, ASPM, ASS1, ATAD2, ATF4, ATF6B, ATF7IP2, ATG16L2, ATIC, ATM, ATN1, ATOX1, ATP10D, ATP13A1, ATP1A2, ATP1A4, ATP1B2, ATP1B3, ATP7B, ATP8B1, ATP8B2, ATRNL1, AVPI1, B3GLCT, B3GNT9, B4GALT5, B4GAT1, BACE2, BAG3, BAIAP2, BARD1, BATF3, BBOF1, BCAM, BCAP29, BCAR1, BCL3, BCL6, BCL9L, BCORL1, BEST1, BET1, BICDL2, BICRA, BIN1, BIN2, BLM, BLOC1S4, BMP2K, BMP7, BMX, BRCC3, BRF2, BRI3, BRWD1, BST2, BTBD19, BTG2, BTG3, BTN3A1, BTN3A2, BTN3A3, BTNL8, BUB3, C11orf21, C12orf75, C16orf54, C1orf115, C1orf198, C1orf56, C21orf58, C2CD4A, C2orf42, C3orf70, C4A, C4B, C4orf50, C5orf63, CA3, CABLES1, CACNA1A, CACNA1I, CACNA2D3, CACNB4, CALCOCO1, CALCRL, CAMK1, CAMK2G, CAMK4, CAMKK1, CAMSAP2, CAPG, CAPN15, CARD10, CARD8, CARF, CASP2, CASP6, CASP8, CASP8AP2, CASQ2, CASS4, CAV2, CAVIN3, CBFA2T3, CBLL1, CBS, CCDC102B, CCDC148, CCDC171, CCDC3, CCDC39, CCDC40, CCDC50, CCDC66, CCDC68, CCDC69, CCDC71L, CCDC74A, CCDC74B, CCDC78, CCDC88A, CCL20, CCM2, CCN4, CCNDBP1, CCNF, CCNH, CCNJL, CCNQ, CCNT2, CCR2, CCR3, CCR5, CCR7, CCR9, CCSAP, CCSER1, CD22, CD226, CD247, CD28, CD2BP2, CD300E, CD33, CD37, CD38, CD40LG, CD47, CD52, CD69, CD7, CD79A, CD83, CD84, CD9, CD93, CD99L2, CDC25B, CDC42BPB, CDC42SE1, CDC42SE2, CDC7, CDK18, CDK4, CDKL5, CDKN1A, CDKN1B, CDKN2A, CDKN2B, CDR2, CDRT4, CEACAM21, CEACAM4, CEBPA, CELSR1, CENPE, CENPK, CEP112, CEP128, CEP135, CEP164, CEP170, CEP170B, CEP192, CEP250, CEP78, CEP97, CEPT1, CERK, CETN2, CFAP263, CFI, CGNL1, CHAC1, CHD7, CHKA, CHMP7, CHN2, CHODL, CHPT1, CHST11, CHST15, CIMAP1B, CKS2, CLCF1, CLCN5, CLDN20, CLDN5, CLDND1, CLEC14A, CLEC7A, CLIC2, CLMN, CMTM4, CNKSR3, CNN1, CNN2, CNNM3, CNTNAP3, CNTNAP3B, CNTRL, COA5, COBL, COBLL1, COCH, COL10A1, COL11A1, COL18A1, COL27A1, COL4A5, COL5A1, COMMD3, COPS5, CORIN, CORO1B, CORO1C, CORO6, CORO7, CORO7-PAM16, COTL1, COX10, CPA5, CPD, CPEB1, CPLANE1, CPNE2, CPNE8, CPOX, CPS1, CPSF6, CPT1A, CRACR2B, CRAT, CRBN, CREBZF, CREM, CRIM1, CRIP1, CRIP2, CRK, CRLF3, CRMP1, CRPPA, CRTAP, CRYBG3, CSF1, CSF2RA, CSF3R, CSMD1, CSMD3, CSRNP1, CSRNP3, CSTF1, CSTF3, CTC1, CTCF, CTDP1, CTH, CTNNA1, CTNNA3, CTNNAL1, CTRC, CTSD, CTSO, CTTNBP2NL, CX3CR1, CXADR, CXCR4, CXCR5, CYB561, CYB561D1, CYB5A, CYB5D1, CYB5R2, CYB5R3, CYBC1, CYFIP2, CYLD, CYP27C1, CYP39A1, CYP51A1, CYSTM1, CYTH1, CYTH3, CYTH4, DAB2IP, DACH1, DAG1, DAGLA, DBNDD2, DBNL, DBP, DCAF11, DCAF12L2, DCAF17, DCAF4, DCHS2, DCK, DCLRE1C, DCP2, DCPH1, DCSTAMP, DCX, DDI2, DDIT3, DDIT4, DDTL, DDX11, DDX17, DDX28, DEGS2, DENND10, DENND11, DENND2C, DENND2D, DENND4B, DEPDC7, DES, DGCR8, DGKA, DGKD, DGKG, DGKZ, DGLUCY, DHCR7, DHFR, DHPS, DHRS13, DIAPH2, DIDO1, DIMT1, DIO2, DIP2A, DIPK1B, DIPK2B, DIRAS3, DLG2, DLG5, DLL1, DLL4, DMGDH, DMTF1, DNAH1, DNAH10, DNAH5, DNAJA1, DNAJB4, DNAJC18, DNAJC6, DNASE2B, DNHD1, DNMT1, DOC2B, DOCK11, DOCK2, DOCK5, DOCK6, DOCK7, DOCK8, DOK2, DOK4, DOP1B, DPH7, DPY19L1, DPY19L2, DRC2, DRD2, DSCAML1, DTNA, DUOX2, DUS2, DUS4L, DUSP1, DUSP3, DUSP5, DUSP8, DYRK2, DZIP1L, E2F2, ECSCR, EDEM1, EDN1, EDRF1, EEF2K, EEIG2, EFCAB6, EFCC1, EGFL7, EGFLAM, EGLN3, EGR2, EGR3, EHD1, EHD4, EIF3A, EIF4E3, ELF4, ELFN1, ELL2, ELOVL6, ELOVL7, ELP3, EMCN, EML4, ENKD1, ENOX1, ENPP3, ENTPD4, ENTREP1, EPB41, EPB41L4A, EPB41L4B, EPB42, EPG5, EPHA5, EPHA7, EPHB4, EPN2, EPPK1, EPS8L2, EPSTI1, ERBB4, ERF, ERG, ERICH3, ESAM, ESPN, ESRP2, ESYT1, ETNK1, ETS2, ETV1, EVA1C, EVC, EVI2B, EXD2, EXO1, EXOC2, EXOC3L2, EXOC3L4, EXOC6B, EXOG, EXOSC1, EXOSC3, EXT1, EYA1, EZH1, F2RL2, F5, FAAH2, FADS3, FAH, FAM107A, FAM110C, FAM110D, FAM111A, FAM117A, FAM124A, FAM124B, FAM131B, FAM135B, FAM13C, FAM153A, FAM184B, FAM219B, FAM43A, FAM47E-STBD1, FANCA, FANCD2, FAT3, FBH1, FBLIM1, FBLN7, FBXO22, FBXO3, FBXO36, FCER1A, FCHSD1, FCMR, FCRL3, FDFT1, FER, FGD1, FGD2, FGD5, FGD6, FGF18, FGL2, FHAD1, FHIP2A, FHOD3, FIGNL2, FKBP14, FKBP1C, FLOT2, FLT1, FLT3, FLT3LG, FLT4, FMN1, FMN2, FMNL1, FNBP1, FNDC3B, FNDC9, FOSB, FOSL2, FOXC2, FOXD4L5, FOXJ1, FPR2, FRAS1, FRAT2, FRMD4B, FRMPD1, FRMPD4, FRZB, FSCN1, FSTL5, FTH1, FUT1, FUT9, FYB1, FZD10, FZD6, GAA, GABARAPL1, GABRB3, GABRG1, GADD45A, GADD45B, GADD45G, GALK2, GALNT17, GALNT18, GALT, GARNL3, GASK1B, GATA2, GBGT1, GBP1, GBP4, GBP5, GCNA, GCNT4, GCSH, GEM, GFOD1, GGCX, GIMAP1, GIMAP1-GIMAP5, GIMAP2, GIMAP4, GIMAP5, GIMAP6, GIMAP7, GINM1, GJC1, GLA, GLDN, GLI1, GLI4, GMCL1, GMFG, GNA14, GNAO1, GOLGA6D, GOLGA6L4, GOLGA6L9, GOLGA8O, GOSR2, GP5, GPAA1, GPAT3, GPC1, GPER1, GPHRA, GPHRB, GPKOW, GPR155, GPR17, GPR18, GPR31, GPR85, GPRC5C, GPRIN3, GPSM3, GPT2, GRAMD1A, GRAMD2B, GRAP, GREM2, GRHL1, GRIA2, GRIK3, GRIN2A, GRIP2, GRK2, GRK6, GRPEL2, GSAP, GSG1L, GSTA4, GSTK1, GSTO2, GTF2E1, H1-10, H1-2, H1-3, H1-4, H1-5, H2AC11, H2AC16, H2AC20, H2AC21, H2AC6, H2AC7, H2AC8, H2AX, H2BC5, H3C10, H3C2, H3C4, H6PD, HACD4, HAPLN3, HCAR2, HCLS1, HDAC4, HDAC9, HDHD2, HEATR4, HEATR5B, HECTD2, HEG1, HELB, HELLS, HES4, HES6, HEXB, HEXD, HEY1, HEY2, HGSNAT, HHAT, HHEX, HIC2, HID1, HIF1AN, HIF3A, HIP1, HIRA, HIVEP2, HKDC1, HLA-A, HLA-C, HLA-DRA, HLA-F, HLF, HMGA1, HMGB2, HMGN1, HMGN5, HOOK1, HOOK2, HOXA13, HOXA3, HOXA5, HOXA9, HOXB6, HOXB7, HOXD3, HOXD4, HOXD8, HPCAL4, HPS6, HPSE, HPSE2, HRNR, HS6ST1, HSD11B2, HSD17B12, HSPA6, HSPB1, HUS1B, HYAL1, HYAL2, HYDIN, IBTK, ID1, ID2, ID3, IDH1, IER2, IER5, IFI27, IFIT1, IFIT2, IFIT3, IFITM3, IFNAR2, IFRD1, IFT140, IFT172, IFT56, IFT70A, IFT81, IGSF1, IGSF21, IGSF3, IGSF6, IGSF8, IGSF9B, IKBKB, IKZF1, IL10RA, IL11RA, IL16, IL17RA, IL17RC, IL1R2, IL1RN, IL23R, IL24, IL2RB, IL33, IL6R, IL7, IMPA2, INAFM1, ING2, ING4, INKA2, INO80E, INPP4A, INPP4B, INPP5K, INSYN2A, INSYN2B, INTS8, IPO11, IQCJ-SCHIP1, IQCN, IQGAP2, IQGAP3, IRAG1, IRAK4, IRF2, IRF2BPL, IRF3, IRS2, ISLR2, ITFG2, ITGA7, ITGA8, ITGA9, ITGB7, ITIH6, ITPKC, ITPRID2, ITPRIP, JADE3, JAG1, JAG2, JAK3, JAKMIP1, JAM2, JMJD7, JUN, JUNB, JUND, KANK1, KANK3, KAT6A, KCNA2, KCNA3, KCNB1, KCNE4, KCNH7, KCNIP3, KCNJ5, KCNJ6, KCNJ9, KCNK1, KCNK2, KCNK5, KCNMA1, KCNN3, KCNQ3, KCNQ5, KCP, KCTD1, KCTD16, KCTD7, KDM6B, KDM8, KDR, KHDC4, KIAA0930, KIAA1586, KIAA1614, KIAA1671, KICS2, KIF18B, KIF21B, KIF22, KIF24, KIF26A, KIF2A, KIFBP, KLF11, KLF12, KLF5, KLF6, KLF9, KLHL15, KLHL4, KLHL6, KMT5C, KNL1, KPNA2, KRI1, KRT7, KRT73, KTI12, KYAT1, L3MBTL1, L3MBTL4, LACC1, LAG3, LAMA1, LAMA5, LAMC2, LAPTM4B, LAT2, LBH, LBR, LCP2, LDAH, LDB3, LDHB, LDLR, LDLRAP1, LEF1, LENG8, LEPROTL1, LFNG, LGALS1, LGALS3, LGI4, LGR5, LIFR, LIG1, LIMA1, LIMD1, LIMD2, LIME1, LIMS1, LIMS3, LINGO1, LINGO3, LITAF, LMBR1L, LMCD1, LMNA, LMNB1, LMO2, LNPEP, LONRF1, LONRF2, LONRF3, LPA, LPAR5, LPCAT2, LPP, LPXN, LRATD1, LRBA, LRCH4, LRG1, LRIG1, LRMDA, LRRC1, LRRC14, LRRC20, LRRC32, LRRC37A3, LRRC37B, LRRC42, LRRC49, LRRC70, LRRCC1, LRRIQ1, LRRN2, LRRTM2, LRTM3, LRWD1, LSAMP, LSM6, LSMEM1, LSP1, LTBP3, LUC7L3, LURAP1L, LY75, LYPD5, LYPD6, LZTS1, MACC1, MACIR, MACROD2, MAD1L1, MAFF, MAFG, MAGEC1, MAGEE2, MAGI1, MAL, MALL, MAMLD1, MANSC1, MAP1LC3A, MAP2, MAP3K1, MAP3K14, MAP3K5, MAP3K7, MAP4K2, MAP4K3, MAP7D3, MAP9, MAPK11, MAPK13, MAPK4, MAPRE3, MARF1, MARK2, MARS2, MAST2, MAT2B, MATN3, MATN4, MAX, MBNL2, MBP, MCAM, MCC, MCF2L, MCOLN1, MCRS1, MCTP1, MDN1, MECOM, MED15, MED28, MEFV, MEGF8, MEIS3, MELTF, MEPCE, MET, METRNL, METTL18, METTL3, MEX3B, MEX3D, MFSD2A, MFSD8, MGAT3, MGAT4A, MGAT5, MICALL2, MICB, MIDN, MIGA2, MINK1, MISP3, MITD1, MKI67, MKRN1, MLF1, MLLT11, MLPH, MLYCD, MMP15, MMP23B, MMRN1, MMRN2, MOB3A, MOCS1, MOK, MORC2, MORC3, MORF4L2, MORN3, MOXD1, MPHOSPH8, MPHOSPH9, MPI, MPIG6B, MPPED2, MPZL2, MPZL3, MRFAP1L1, MRGPRF, MRGPRX2, MRO, MRPS31, MRTFB, MSH2, MSL3, MSRB3, MT-ATP6, MT-ATP8, MT-CO3, MT-CYB, MT-ND1, MT-ND2, MT-ND4, MT-ND4L, MTERF1, MTERF4, MTMR7, MTRF1, MUC1, MUC16, MUC4, MVB12B, MYADM, MYCT1, MYD88, MYH11, MYH14, MYH7, MYLK, MYO1C, MYO1E, MYO3A, MYO5C, MYO7A, MYOM1, MYOM3, MYRIP, MZB1, N4BP2L2, NAA16, NAA40, NAB1, NAB2, NACC2, NADSYN1, NALF1, NAMPT, NAPB, NAPEPLD, NAV3, NBEA, NCAPD2, NCBP1, NCKAP1L, NCKAP5, NCKAP5L, NCS1, NDE1, NDFIP2, NDNF, NDRG4, NDUFS2, NECAP2, NECTIN1, NECTIN2, NEDD9, NEFM, NEIL3, NEK11, NEK3, NEMP2, NENF, NET1, NEU1, NEURL1B, NFASC, NFATC3, NFE2L1, NFE2L2, NFKB2, NFKBIA, NFKBID, NHERF2, NHSL3, NIBAN2, NINJ1, NIPAL3, NIPSNAP1, NLGN4X, NLN, NLRP1, NLRP12, NMI, NMT2, NOCT, NOL12, NOL3, NOL8, NOL9, NOS1AP, NOSIP, NPAS2, NPHP1, NPTXR, NQO1, NR2F1, NR2F2, NR3C2, NR4A1, NR4A2, NR4A3, NR5A2, NR6A1, NRARP, NRIP2, NRSN2, NRXN1, NRXN3, NSD2, NSMCE4A, NSUN5, NT5DC2, NTNG1, NTRK3, NUAK1, NUAK2, NUP210, NUP43, NUPR1, NXF3, NXN, OAT, OBSCN, OGA, OGDH, OGFOD2, OGT, OLFM1, OMA1, OPHN1, OR2A1, OR2A42, OR2A5, OR4M1, OR4N2, OR56A1, OR8A1, ORMDL1, ORMDL3, OSBPL10, OSBPL6, OSM, OTUD1, OTUD7A, OTULINL, OXLD1, OXNAD1, P2RY10, P2RY8, P3H4, P4HA1, PABIR2, PABPC1L, PACS1, PADI2, PAK3, PALD1, PALM2AKAP2, PAM16, PANK4, PAPOLG, PAQR7, PARD6G, PARP1, PARVB, PATL2, PAX2, PAXX, PCBD1, PCDH1, PCDH10, PCDH19, PCDHA11, PCDHB10, PCDHB15, PCDHB5, PCDHB9, PCDHGA6, PCDHGA8, PCLO, PCSK5, PCSK6, PCSK7, PCTP, PCYOX1L, PDCD2, PDE3B, PDE4A, PDE4C, PDE6B, PDE7A, PDE8A, PDE8B, PDGFA, PDGFB, PDIA5, PDIK1L, PDK1, PDK3, PDLIM5, PDLIM7, PDP1, PDZD4, PECAM1, PECR, PENK, PER1, PET100, PEX11B, PFKFB3, PFKL, PFN1, PGBD5, PGD, PGF, PHC2, PHC3, PHF24, PHLDA1, PHPT1, PHYH, PHYHIPL, PIH1D1, PIK3AP1, PIK3CD, PIK3IP1, PIK3R3, PIK3R5, PIM2, PIP4P2, PITPNM3, PKD1L1, PKHD1L1, PKN3, PLA2G4A, PLA2G4B, PLA2G4C, PLA2G6, PLA2R1, PLB1, PLBD2, PLCB1, PLCB4, PLCD3, PLCE1, PLCG2, PLCH1, PLD1, PLEKHA7, PLEKHB1, PLEKHG1, PLEKHG2, PLEKHG4B, PLEKHH3, PLK2, PLPP6, PLPPR4, PLSCR3, PLVAP, PLXNB1, PLXNB3, PMAIP1, PMEL, PMS2, PNISR, PNMA8B, PNPLA4, PODXL, POLH, POLL, POLR2J3, POMT2, POPDC1, POU2F2, PPFIA2, PPM1D, PPM1F, PPP1CA, PPP1R10, PPP1R15A, PPP1R18, PPP1R1B, PPP1R1C, PPP1R26, PPP1R35, PPP1R3C, PPP1R3E, PPP1R3F, PPP2CB, PPP2R3A, PPP6R2, PPWD1, PRCP, PRDM8, PREX1, PRIM1, PRKAA2, PRKACB, PRKCE, PRKCQ, PRKN, PRKX, PRMT2, PRNP, PRORP, PROX1, PRPSAP2, PRSS27, PRTG, PRXL2C, PSAT1, PSD, PSG1, PSG4, PSMA5, PSMB10, PSMB5, PSMB8, PSMB9, PSORS1C1, PTAR1, PTCH1, PTDSS1, PTER, PTGR1, PTK7, PTMS, PTN, PTPN14, PTPN4, PTPN6, PTPRB, PTPRC, PTPRK, PTPRN2, PTPRQ, PVRIG, PXDNL, PYGO2, PYHIN1, PYM1, PYROXD1, PZP, R3HDM4, RAB11FIP4, RAB15, RAB26, RAB27A, RAB29, RAB37, RAB3B, RAB40B, RAB43, RAB44, RAB9A, RABL2A, RAC2, RAD21, RAG1, RAI14, RALB, RAMP3, RANBP6, RAPGEF2, RAPGEF3, RAPGEF4, RAPGEF6, RAPH1, RARB, RASA3, RASGEF1A, RASGRF2, RASGRP2, RASIP1, RASSF3, RASSF5, RBAK, RBBP8, RBFOX1, RBL1, RBL2, RBM12B, RBM20, RBM38, RBM48, RBMS1, RCAN1, RCAN2, RCAN3, RCSD1, REL, RELB, RELN, RERGL, RESF1, REST, RETREG3, RFFL, RFX2, RFX7, RGCC, RGL4, RGR, RGS11, RGS16, RGS19, RGS2, RGS22, RGS7BP, RGS9, RHEX, RHOC, RHOD, RHOF, RIGI, RIN3, RIPOR1, RIPOR2, RNASEH2B, RND1, RNF113A, RNF123, RNF126, RNF144B, RNF34, RNF43, RNF44, RNPC3, RNPEPL1, ROBO2, ROR2, RPGR, RPS6KA2, RPS6KB2, RRAD, RRBP1, RRP12, RSBN1L, RSKR, RSRP1, RTKN, RTL10, RTL8B, RTN2, RUBCNL, RUNX2, RUSC1, RUVBL1, RXRA, RXRG, RYK, RYR2, RYR3, S100A6, S1PR1, S1PR4, SAMD3, SAMD9, SAMD9L, SAMSN1, SANBR, SATB2, SBF1, SC5D, SCARF1, SCARF2, SCIMP, SCN1A, SCN1B, SCN2A, SCN3A, SCN7A, SCPEP1, SCYL3, SDC4, SDCBP, SDHA, SDK2, SDR42E1, SEC11C, SEC31B, SEC61A2, SECISBP2, SECTM1, SEL1L3, SELENOM, SELL, SELPLG, SEMA3A, SEMA4A, SEMA4C, SEMA6B, SERINC2, SERINC5, SERPINE2, SERTAD1, SESN2, SESN3, SETD1B, SETD7, SETD9, SEZ6L, SFI1, SFXN1, SGF29, SGIP1, SGK1, SGSH, SGTB, SH2B3, SH2D1A, SH3BP4, SH3YL1, SHANK3, SHE, SHISAL1, SHKBP1, SHMT2, SHROOM1, SHROOM2, SHROOM4, SHTN1, SIGIRR, SIK1, SIK2, SIPA1, SLA2, SLAMF6, SLAMF7, SLC10A1, SLC12A6, SLC16A14, SLC19A1, SLC1A2, SLC1A5, SLC22A3, SLC22A4, SLC22A5, SLC25A33, SLC25A35, SLC25A4, SLC25A42, SLC25A43, SLC25A53, SLC27A3, SLC2A14, SLC2A3, SLC2A5, SLC30A1, SLC31A1, SLC35A2, SLC35B2, SLC35E2B, SLC35F6, SLC35G1, SLC35G2, SLC38A1, SLC38A11, SLC38A2, SLC39A1, SLC39A10, SLC39A14, SLC43A2, SLC43A3, SLC45A3, SLC46A3, SLC4A7, SLC5A10, SLC5A3, SLC5A4, SLC66A2, SLC6A8, SLC6A9, SLC7A6OS, SLC8A2, SLCO2A1, SLCO4A1, SLFN5, SLITRK1, SMAD1, SMAD6, SMARCC1, SMARCD3, SMC4, SMCHD1, SMOX, SNAI1, SNAPC1, SNAPC3, SNAPC5, SNCA, SNCAIP, SNCG, SNRNP35, SNTA1, SNTB2, SNX9, SOCS1, SORBS2, SORL1, SOX13, SOX18, SOX4, SP140, SP140L, SP4, SPAG4, SPARCL1, SPATA18, SPATA2L, SPATA7, SPATS2L, SPDYE1, SPDYE11, SPDYE2, SPDYE2B, SPDYE3, SPDYE6, SPDYE9, SPECC1, SPEG, SPHK1, SPHK2, SPN, SPNS2, SPOCK2, SPON1, SPSB3, SPTB, SPTBN2, SPTSSA, SRC, SRD5A3, SRGN, SRP19, SRPK1, SRPK2, SRRM4, SRSF12, SRSF8, ST6GAL1, ST6GALNAC1, ST7, ST8SIA6, STAC, STAG3, STARD5, STARD8, STARD9, STAT5B, STC1, STEAP1B, STK32A, STK38, STK39, STK4, STOX2, STRADA, STUM, STYX, SUGP1, SUGP2, SULT1C4, SUN2, SUPT20H, SUPT4H1, SUSD2, SUSD3, SUSD5, SV2C, SVIP, SWAP70, SYNGAP1, SYNPO, SYNRG, SYPL1, SYT1, SYTL1, TAB2, TACC1, TACC2, TACC3, TACR1, TACSTD2, TAF13, TAF4B, TAFA2, TAGLN, TAL1, TAMALIN, TAMM41, TANC1, TANGO2, TAP1, TAP2, TARDBP, TAS2R30, TATDN2, TBC1D30, TBC1D31, TBC1D8, TBP, TBR1, TBX1, TC2N, TCAF1, TCEANC, TCF20, TCF7, TCHH, TCHP, TCIM, TCTN2, TDRD6, TDRKH, TEAD4, TECPR1, TEDC1, TENM4, TEP1, TEPSIN, TES, TESC, TESPA1, TEX2, TFB1M, TFPI, TGDS, TGFA, TGIF1, THBD, THEM4, THEMIS, THOC3, THSD1, THSD7A, THTPA, THYN1, TIA1, TICAM2, TIE1, TIFA, TIGD7, TIMD4, TIPARP, TIPE3, TJP1, TJP3, TLCD2, TLCD3A, TLE1, TLE5, TLR7, TM4SF1, TM9SF1, TMC6, TMC8, TMEM109, TMEM116, TMEM131L, TMEM132A, TMEM132B, TMEM134, TMEM14C, TMEM154, TMEM161B, TMEM177, TMEM178B, TMEM181, TMEM184B, TMEM200A, TMEM200B, TMEM209, TMEM223, TMEM237, TMEM255B, TMEM44, TMEM63A, TMEM67, TMEM72, TMEM8B, TMOD1, TMPO, TNF, TNFAIP3, TNFAIP8, TNFRSF10A, TNFRSF10B, TNFRSF10C, TNFRSF11B, TNFRSF14, TNFRSF9, TNFSF9, TNIK, TNR, TOB2, TOP3B, TP53BP2, TP53I11, TP53INP1, TP53INP2, TPD52L1, TPM2, TPP2, TPSD1, TPX2, TRABD, TRABD2B, TRAFD1, TRANK1, TRAPPC13, TRAT1, TRIB2, TRIM11, TRIM14, TRIM2, TRIM21, TRIM27, TRIM29, TRIM32, TRIM38, TRIM47, TRIM59, TRIM62, TRIM66, TRIO, TRMO, TRMT13, TRMT2B, TRMT9B, TRMU, TRPC3, TRPM2, TRPM3, TRPM4, TRPM6, TRRAP, TSC22D1, TSC22D2, TSC22D4, TSGA10, TSHZ3, TSKU, TSPAN11, TSPAN13, TSPAN7, TSPAN9, TSSK4, TTBK1, TTC14, TTC21A, TTC23, TTC31, TTC32, TTC7B, TTC8, TTC9, TTLL7, TTYH3, TUBA1A, TUBA1B, TUBA1C, TUBB2A, TUBB2B, TUBB3, TUBB4B, TULP2, TULP3, TVP23C-CDRT4, TWNK, TYSND1, TYW5, UBC, UBE2F, UBE2QL1, UBE2S, UBIAD1, UBTD1, UCP2, UHMK1, ULBP1, ULBP2, UNC5B, UNC79, UNKL, USH2A, USHBP1, USP15, USP28, USP31, USP54, UXS1, VANGL2, VASH1, VASH2, VAV2, VCF1, VCPIP1, VDR, VENTX, VGLL4, VIM, VMAC, VOPP1, VPS26B, VPS36, VSIG1, VWA1, WAS, WDR17, WDR31, WDR4, WDR41, WDR5B, WDR73, WDR76, WDR77, WDR89, WDR90, WHAMM, WHRN, WIPF1, WIPF3, WIPI2, WLS, WNK3, WNT2B, WRAP73, WSCD1, XCR1, XIRP2, XPO6, XRN1, YDJC, YPEL3, YPEL4, ZBTB25, ZBTB32, ZBTB37, ZBTB8A, ZBTB8B, ZC3H12C, ZC3H3, ZC3HAV1L, ZCCHC9, ZFAND5, ZFC3H1, ZFP36, ZFP62, ZFYVE21, ZFYVE27, ZIM2, ZMIZ1, ZNF101, ZNF135, ZNF169, ZNF18, ZNF180, ZNF182, ZNF207, ZNF215, ZNF219, ZNF221, ZNF226, ZNF229, ZNF253, ZNF276, ZNF300, ZNF331, ZNF337, ZNF33B, ZNF366, ZNF385D, ZNF395, ZNF462, ZNF467, ZNF487, ZNF496, ZNF512, ZNF532, ZNF586, ZNF595, ZNF629, ZNF660, ZNF667, ZNF671, ZNF675, ZNF677, ZNF737, ZNF738, ZNF740, ZNF766, ZNF768, ZNF780B, ZNF786, ZNF789, ZNF792, ZNF830, ZNF831, ZNF844, ZNF92, ZNRF3, ZRANB2, ZSCAN31, ZSCAN32, ZSWIM4
